Paper: PMC10965960
Source: Rummagene, which extracts columns of genes from supplementary tables. Genes are given as human symbols even where the study used another organism, and not in the table's order.

Column: 41419_2024_6621_MOESM1_ESM.pdf-1-Unnamed_0
Genes (6): CD24, CTNNB1, EPCAM, KLF4, PROM1, SNAI1
